Source: Rummagene, which extracts columns of genes from supplementary tables. Genes are given as human symbols even where the study used another organism, and not in the table's order.

Genes (91): ACTG2 ADAM19 ANGPTL4 BCKDK BHLHE40 C1S CCL2 CCN1 CD248 CHN1 CLDN1 COL1A1 COL1A2 COL3A1 COL4A1 COL5A1 COL5A2 COX7A1 CRISPLD2 CTHRC1 CTSC DKK3 ECM1 EFEMP1 EFNB2 F3 FADS1 FASN FBLN1 FBLN5 FGF2 FGL2 FOS GAS6 GLT8D2 HSD17B2 IFI27 IFI6 IFITM1 IGFBP6 IGFBP7 INSIG1 ITGB1 KDELR3 LAMA5 LBH LDLR LPIN1 LRRC17 LTBP2 LUM MFAP4 MLLT11 MMP3 MSMO1 MT1E MX1 MYC NOP2 OSTC P3H2 P4HA1 P4HA2 PAMR1 PCOLCE PDGFRB PDGFRL PDLIM1 PHLDA1 PHLDB1 PLAT PLOD1 PPP1R3C RBM3 RECK S100A13 SCD SERPINB2 SGSH SPRY2 TAGLN TEK TENT5C TGFBI TGM2 THBS2 THY1 TMEM119 TNFSF4 TNS3 TPM1
Column: DataSheet_1.xlsx-Table_S2d-Unnamed_2

Genes (88): ACTA2 ANPEP BGN BMP1 CALD1 CALU CAP2 CCN1 CCN2 CD44 CDH11 CDH6 COL12A1 COL16A1 COL1A1 COL1A2 COL3A1 COL4A1 COL4A2 COL5A1 COL5A2 COL6A2 COL6A3 COL7A1 COLGALT1 CTHRC1 DCN ECM1 ENO2 FAP FBLN1 FBLN5 FBN2 FERMT2 FSTL1 FSTL3 GLIPR1 GPX7 HTRA1 IGFBP3 IL6 ITGA5 ITGAV ITGB1 ITGB5 LGALS1 LOX LOXL1 LUM MATN2 MXRA5 MYL9 MYLK NID2 NNMT NTM P3H1 PCOLCE PDGFRB PFN2 PLAUR PLOD1 PLOD2 PLOD3 PMP22 PPIB QSOX1 SDC1 SERPINE1 SERPINH1 SFRP1 SGCB SGCD SPOCK1 TAGLN TFPI2 TGFBI TGM2 THBS1 THY1 TIMP1 TNC TNFAIP3 TPM1 TPM2 VCAN VEGFC WNT5A
Column: DataSheet_1.xlsx-Table_S3-Unnamed_1; DataSheet_1.xlsx-Table_S3-Unnamed_5

Genes (76): ACTA2 ANPEP BGN BMP1 CALD1 CALU CCN1 CCN2 CD44 CDH11 COL12A1 COL16A1 COL1A1 COL1A2 COL3A1 COL4A1 COL4A2 COL5A1 COL5A2 COL6A2 COL6A3 COL7A1 COLGALT1 CTHRC1 DCN ECM1 FAP FBLN1 FBLN5 FBN2 FERMT2 FSTL1 FSTL3 GLIPR1 GPX7 HTRA1 IGFBP3 IL6 ITGA5 ITGAV ITGB1 ITGB5 LGALS1 LOX LOXL1 LUM MXRA5 MYL9 MYLK NNMT P3H1 PCOLCE PDGFRB PLAUR PLOD1 PLOD2 PLOD3 PMP22 PPIB QSOX1 SDC1 SERPINE1 SERPINH1 SGCD TAGLN TGFBI TGM2 THBS1 THY1 TIMP1 TNC TPM1 TPM2 VCAN VEGFC WNT5A
Column: DataSheet_1.xlsx-Table_S3-Unnamed_7

Genes (73): ACTA2 ANPEP BGN BMP1 CALD1 CALU CCN1 CCN2 CD44 CDH11 COL12A1 COL16A1 COL1A1 COL1A2 COL3A1 COL4A1 COL4A2 COL5A1 COL5A2 COL6A2 COL6A3 COL7A1 COLGALT1 CTHRC1 DCN ECM1 FAP FBLN1 FBLN5 FERMT2 FSTL1 FSTL3 GLIPR1 GPX7 HTRA1 IGFBP3 IL6 ITGA5 ITGB1 ITGB5 LGALS1 LOX LOXL1 LUM MXRA5 MYL9 MYLK NNMT P3H1 PCOLCE PDGFRB PLAUR PLOD1 PLOD2 PLOD3 PMP22 PPIB QSOX1 SDC1 SERPINE1 SERPINH1 SGCD TAGLN TGFBI TGM2 THBS1 THY1 TIMP1 TNC TPM1 TPM2 VEGFC WNT5A
Column: DataSheet_1.xlsx-Table_S3-Unnamed_8

Genes (135): ACAA2 ACADVL ACO2 AFG3L2 AIFM1 ALAS1 ALDH6A1 ATP1B1 ATP5F1A ATP5F1B ATP5F1C ATP5F1D ATP5F1E ATP5MC1 ATP5MC2 ATP5ME ATP5MF ATP5MG ATP5PB ATP5PD ATP5PO ATP6AP1 ATP6V0E1 ATP6V1C1 ATP6V1H BCKDHA COX10 COX17 COX4I1 COX5A COX5B COX6B1 COX6C COX7A2 COX7B COX7C COX8A COXFA4 CPT1A CS CYB5A CYB5R3 CYC1 DLAT DLD ECH1 ECHS1 ECI1 ETFA ETFB ETFDH FH GLUD1 GOT2 GPI GPX4 HADHA HADHB HSD17B10 IDH2 IDH3A IDH3B IDH3G IMMT LDHB LRPPRC MDH1 MDH2 MFN2 MGST3 MPC1 MRPL34 MRPL35 MRPS11 MRPS12 MRPS15 MRPS22 MTX2 NDUFA2 NDUFA3 NDUFA5 NDUFA7 NDUFA8 NDUFA9 NDUFAB1 NDUFB1 NDUFB2 NDUFB3 NDUFB4 NDUFB5 NDUFB7 NDUFB8 NDUFC1 NDUFC2 NDUFS1 NDUFS2 NDUFS3 NDUFS4 NDUFS7 NDUFS8 NDUFV2 NNT NQO2 OGDH OPA1 OXA1L PDHA1 PHB2 PMPCA POLR2F POR RHOT1 RHOT2 SDHA SDHB SDHC SLC25A11 SLC25A5 SLC25A6 SUCLA2 SUCLG1 SURF1 TIMM10 TIMM17A TIMM8B TIMM9 TOMM70 UQCR10 UQCR11 UQCRB UQCRC1 UQCRC2 UQCRQ VDAC1 VDAC2
Column: DataSheet_1.xlsx-Table_S10-Unnamed_1

Genes (18): AIFM1 ATP5F1A ATP5MC2 CS CYC1 GOT2 IDH3B MDH2 MRPL35 MRPS12 MRPS15 MRPS22 NDUFA9 OXA1L POLR2F SDHA SDHB TIMM10
Column: DataSheet_1.xlsx-Table_S10-Unnamed_2

Genes (52): ABCB6 ALDH6A1 ARL2BP ASNS ATP6V0A1 BLVRB C3 CAST CAT CCND3 CDR2 CTNS CTSB EIF2AK1 ENDOD1 EPB41 EPOR GCLM GDE1 H4C3 HAGH HBD HEBP1 KAT2B LAMP2 LRP10 MAP2K3 MARCHF2 MGST3 MOSPD1 MYL4 NFE2L1 NNT OPTN P4HA2 PIGQ PRDX2 RNF123 SELENBP1 SIDT2 SLC10A3 SLC11A2 SLC2A1 SNCA TENT5C TMEM9B TNS1 TRAK2 TRIM58 UBAC1 UROS YPEL5
Column: DataSheet_1.xlsx-Table_S10-Unnamed_5

Genes (79): ABCB6 ADD1 AGPAT4 ALAD ALAS2 ALDH6A1 ATP6V0A1 BACH1 BCAM BLVRA BLVRB BNIP3L BSG BTRC C3 CCND3 CDC27 CPOX CTNS DCAF10 E2F2 ENDOD1 EZH1 FBXO7 GDE1 GMPS H1-0 H4C3 HAGH HDGF HEBP1 HMBS ICAM4 IGSF3 KDM7A KLF3 LRP10 MAP2K3 MARCHF2 MARCHF8 MARK3 MBOAT2 MGST3 MPP1 NEK7 NNT OSBP2 P4HA2 PC PGLS PICALM PIGQ PPOX PPP2R5B PRDX2 PSMD9 RAD23A RANBP10 RAP1GAP RCL1 SEC14L1 SIDT2 SLC22A4 SLC2A1 SLC66A2 SLC6A8 SLC6A9 SMOX TCEA1 TENT5C TFDP2 TMEM9B TNS1 TOP1 TRAK2 TSPAN5 UBAC1 UCP2 UROS
Column: DataSheet_1.xlsx-Table_S10-Unnamed_6

Genes (20): ALDH6A1 ATP6V0A1 C3 CCND3 ENDOD1 H4C3 HAGH HEBP1 MAP2K3 MGST3 NNT P4HA2 PIGQ PRDX2 SLC2A1 TENT5C TMEM9B TRAK2 UBAC1 UROS
Column: DataSheet_1.xlsx-Table_S10-Unnamed_7

Genes (33): ADCY9 ADD3 B4GALT1 CCND1 CD44 DHRS3 DYNLT3 FARP1 FOS GLA HES1 HSPB8 IL6ST MUC1 MYOF NADSYN1 NBL1 OLFML3 PLAAT3 PTGES RHOBTB3 RPS6KA2 SEMA3B SLC1A1 SLC2A1 SNX24 SVIL SYNGR1 TGM2 TOB1 TPD52L1 TUBB2B WFS1
Column: DataSheet_1.xlsx-Table_S10-Unnamed_10

Genes (77): ABAT ABCA3 ABLIM1 ADCY9 ADD3 AKAP1 AR ARL3 CALCR CANT1 CBFA2T3 CCND1 CELSR2 CHPT1 CISH CLDN7 CLIC3 CXCL12 DHRS2 ELOVL5 ENDOD1 FARP1 FASN FHL2 FLNB GFRA1 GREB1 HR IGF1R IGFBP4 IL17RB INHBB ISG20L2 ITPK1 KCNK5 KDM4B LRIG1 MED24 MINDY1 MLPH NADSYN1 NAV2 NBL1 NCOR2 NHERF1 NXT1 OLFM1 OLFML3 OVOL2 P2RY2 PAPSS2 PDZK1 PODXL PRSS23 RAB31 RAPGEFL1 RET RHOBTB3 SCARB1 SFN SIAH2 SLC1A4 SLC22A5 SLC24A3 SLC2A1 SLC7A5 SNX24 SYNGR1 SYT12 TFF3 TGM2 THSD4 TJP3 TPBG TPD52L1 UNC119 WFS1
Column: DataSheet_1.xlsx-Table_S10-Unnamed_11

Genes (10): ADCY9 ADD3 CCND1 NADSYN1 RHOBTB3 SLC2A1 SNX24 TGM2 TPD52L1 WFS1
Column: DataSheet_1.xlsx-Table_S10-Unnamed_12

Genes (44): ACOX2 ADD3 ALDH3B1 ATP2B4 CAV1 CCND1 CD44 CD9 CDC20 COX6C CPE CXCL14 DNAJC1 DYNLT3 FARP1 FOS GLA HSPB8 ID2 IDH2 IL6ST IMPA2 ISG20 KIF20A MDK MOCS2 MYOF NBL1 NCOR2 PERP PLAAT3 PTGES RPS6KA2 SCARB1 SEMA3B SGK1 STIL TFPI2 TOB1 TPD52L1 TSPAN13 UGDH WFS1 ZFP36
Column: DataSheet_1.xlsx-Table_S10-Unnamed_15

Genes (73): ABCA3 ACOX2 ADD3 ARL3 ASS1 CALCR CCND1 CDC20 CDC6 CELSR2 CHPT1 CISH CLIC3 CPE CXCL12 DCXR DHRS2 DLG5 ELOVL5 FABP5 FARP1 FGFR3 FLNB GINS2 HMGCS2 HOMER2 HR IGFBP4 IL17RB IMPA2 ITPK1 KCNK5 LAMC2 LARGE1 LLGL2 NBL1 NCOR2 NHERF1 NMU NXT1 OLFM1 OVOL2 PAPSS2 PDCD4 PDZK1 PKP3 PRLR PRSS23 PTGER3 RAB31 RABEP1 RAPGEFL1 RET SCARB1 SCUBE2 SFN SGK1 SIAH2 SLC1A4 SLC22A5 SLC24A3 SLC29A1 SLC2A8 SLC7A5 ST14 TFF3 TJP3 TPBG TPD52L1 TSPAN13 TST WFS1 XRCC3
Column: DataSheet_1.xlsx-Table_S10-Unnamed_16

Genes (11): ACOX2 ADD3 CCND1 CDC20 CPE IMPA2 NCOR2 SGK1 TPD52L1 TSPAN13 WFS1
Column: DataSheet_1.xlsx-Table_S10-Unnamed_17

Genes (42): ADCY9 AEBP1 AGRN APP ATP6AP1 BDKRB2 CDH13 CNN3 COL15A1 COL1A1 COL3A1 COL4A2 COL6A2 COL6A3 COX7A1 CRYAB DENND2B DMPK EFS FHL1 GSN HSPB8 IGFBP3 IGFBP7 ITGB1 ITGB5 MAPK12 MYH9 MYL6B MYLK MYO1C NQO1 PDLIM7 PLXNB2 PPP1R3C SGCD SMTN SSPN SVIL TAGLN TPD52L1 TPM2
Column: DataSheet_1.xlsx-Table_S10-Unnamed_20

Genes (47): ABLIM1 ACSL1 ADCY9 AGRN APP ATP6AP1 BIN1 CACNG1 CAMK2B CFD COL6A2 CRAT DMPK DTNA EFS EPHB3 FXYD1 GPX3 GSN IGFBP7 ITGB4 ITGB5 LARGE1 MAPK12 MYO1C NAV2 NOTCH1 NQO1 OCEL1 PC PLXNB2 PSEN2 PTP4A3 RB1 SH2B1 SIRT2 SLC6A8 SMTN SOD3 SPDEF SYNGR2 TEAD4 TNNT1 TPD52L1 TSC2 VIPR1 WWTR1
Column: DataSheet_1.xlsx-Table_S10-Unnamed_21

Genes (12): ADCY9 AGRN APP ATP6AP1 COL6A2 DMPK EFS GSN IGFBP7 PLXNB2 SMTN TPD52L1
Column: DataSheet_1.xlsx-Table_S10-Unnamed_22

Genes (61): ABL1 AMD1 ATRX CDC25A CDC27 CDKN2C CENPA CHAF1A CKS1B CKS2 CTCF CUL1 CUL5 DKC1 DR1 DTYMK E2F1 EWSR1 G3BP1 GSPT1 H2AX H2BC12 HMGA1 HNRNPD ILF3 KATNA1 KMT5A KPNA2 MAD2L1 MAP3K20 MCM3 MEIS2 MTF2 MYC NOLC1 NUCLEOLIN NUP98 ODC1 ORC5 PRMT5 PRP4K PURA RAD23B RBM14 SAP30 SLC38A1 SLC7A1 SLC7A5 SMARCC1 SQLE TENT4A TLE3 TNPO2 TOP1 TRAIP UBE2S UCK2 UPF1 WRN XPO1 YTHDC1
Column: DataSheet_1.xlsx-Table_S10-Unnamed_25

Genes (96): ABL1 AURKA AURKB BCL3 BIRC5 BUB1 CBX1 CCNA2 CCND1 CDC20 CDC25B CDC27 CDC45 CDC6 CDKN3 CENPA CENPE CENPF CHAF1A DTYMK E2F1 E2F2 E2F3 ESPL1 EXO1 EZH2 FANCC FOXN3 GINS2 H2AX HMGA1 HMGB3 HMMR HOXC10 HSPA8 INCENP JPT1 KIF11 KIF15 KIF20B KIF22 KIF2C KIF4A KMT5A LIG3 MAP3K20 MCM2 MCM3 MCM5 MCM6 MEIS1 MNAT1 MT2A NDC80 NEK2 NOTCH2 NUCLEOLIN NUSAP1 ODF2 PAFAH1B1 PBK PLK1 PLK4 POLE PRC1 PRMT5 PTTG1 RACGAP1 RAD23B RAD54L RBM14 RPS6KA5 SAP30 SLC7A5 SMAD3 SMARCC1 SMC1A SMC2 SMC4 SNRPD1 SQLE SS18 STMN1 SUV39H1 TACC3 TFDP1 TLE3 TMPO TOP1 TOP2A TPX2 TROAP TTK UBE2C UBE2S UCK2
Column: DataSheet_1.xlsx-Table_S10-Unnamed_26

Genes (13): CDC27 CENPA DTYMK E2F1 H2AX HMGA1 MAP3K20 PRMT5 SAP30 SLC7A5 SQLE TLE3 UCK2
Column: DataSheet_1.xlsx-Table_S10-Unnamed_27

Genes (41): ATF3 BCL6 BHLHE40 BMP2 BTG1 CDKN1A CEBPB CEBPD CLCF1 DUSP1 EDN1 EGR2 EIF1 ETS2 FJX1 FOSL1 IER3 IRS2 JAG1 JUN KLF10 KYNU LDLR MAFF MYC NAMPT NFE2L2 NFIL3 NR4A2 PHLDA1 PPP1R15A PTGS2 RHOB SERPINB2 SERPINB8 SQSTM1 TGIF1 TIPARP TNFAIP6 TRIB1 YRDC
Column: DataSheet_1.xlsx-Table_S10-Unnamed_30

Genes (31): ABCA1 ATF3 BTG2 CCL2 CCN1 CEBPD CLCF1 DNAJB4 DUSP1 EFNA1 FUT4 GADD45A GEM IER2 IFIT2 IRF1 JUN KLF4 KLF6 MARCKS NAMPT NFIL3 PLAUR PLPP3 PPP1R15A RELB SIK1 SQSTM1 TNF TSC22D1 ZC3H12A
Column: DataSheet_1.xlsx-Table_S10-Unnamed_31

Genes (7): ATF3 CEBPD JUN NAMPT NFIL3 PPP1R15A SQSTM1
Column: DataSheet_1.xlsx-Table_S10-Unnamed_32

Genes (34): ANXA1 APP BCL2L2 BGN CAV1 CCND1 CD14 CD44 DAP DCN ENO2 ERBB2 FEZ1 GSN GSTM1 HSPB1 IFITM3 IGF2R IGFBP6 IL1B IL6 IRF1 LGALS3 LMNA LUM MGMT NEDD9 PDGFRB PEA15 PLAT SOD2 TIMP1 TIMP2 TSPO
Column: DataSheet_1.xlsx-Table_S10-Unnamed_35

Genes (22): AIFM3 ANXA1 ATF3 BCL10 BCL2L11 BMF BTG2 CASP1 CASP4 CD14 DDIT3 FAS GADD45A HMOX1 IRF1 ISG20 JUN PMAIP1 SC5D SQSTM1 TNF TXNIP
Column: DataSheet_1.xlsx-Table_S10-Unnamed_36

Genes (34): ADM AXL BST2 CCL2 CCL5 CD14 CD82 EIF2AK2 EMP3 F3 IFITM1 IL1B IL4R IL6 IL7R IRF1 IRF7 ITGA5 LPAR1 LY6E P2RX4 PCDH7 PDPN PLAUR SELENOS SEMA4D SERPINE1 SLC11A2 SLC31A1 SLC31A2 SLC4A4 TAPBP TIMP1 TNFRSF1B
Column: DataSheet_1.xlsx-Table_S10-Unnamed_40

Genes (21): ABCA1 BTG2 CCL2 CD14 CD40 CXCL8 FZD5 HIF1A HRH1 IRAK2 IRF1 IRF7 ITGA5 KLF6 LAMP3 LCP2 NAMPT P2RX7 PLAUR RGS16 SGMS2
Column: DataSheet_1.xlsx-Table_S10-Unnamed_41

Genes (6): CCL2 CD14 IRF1 IRF7 ITGA5 PLAUR
Column: DataSheet_1.xlsx-Table_S10-Unnamed_42

Genes (45): B2M BST2 C1S CD47 DDX60 DHX58 EIF2AK2 EPSTI1 GBP2 GMPR HELZ2 IFI27 IFI35 IFI44L IFIT2 IFIT3 IFITM1 IFITM2 IFITM3 IL4R IRF1 IRF7 IRF9 ISG15 ISG20 LGALS3BP LY6E MOV10 MX1 OAS1 PARP14 PARP9 PROCR PSME1 PSME2 RNF31 SP110 STAT2 TAP1 TMEM140 TRAFD1 TRIM5 UBE2L6 USP18 WARS1
Column: DataSheet_1.xlsx-Table_S10-Unnamed_45

Genes (28): CASP1 DDX60 DHX58 EPSTI1 GBP2 HELZ2 HERC6 IFI27 IFI30 IFI44 IFIT2 IRF1 IRF7 IRF9 ISG15 ISG20 LAMP3 LPAR6 MX1 OAS1 OASL PLSCR1 SAMD9 TENT5A TRAFD1 TRIM26 TRIM5 TXNIP
Column: DataSheet_1.xlsx-Table_S10-Unnamed_46

Genes (10): DDX60 DHX58 EPSTI1 GBP2 IFI27 IFIT2 IRF1 ISG15 ISG20 MX1
Column: DataSheet_1.xlsx-Table_S10-Unnamed_47

Genes (66): B2M BST2 C1R C1S CCL2 CCL5 CFB CFH DDX60 DHX58 EIF2AK2 EPSTI1 FGL2 HELZ2 HLA-A HLA-B HLA-DMA HLA-G IFI27 IFI35 IFI44L IFIT1 IFIT2 IFIT3 IFITM2 IFITM3 IFNAR2 IL4R IL6 IRF1 IRF7 IRF9 ISG15 ISG20 LGALS3BP LY6E MT2A MVP MX1 NUP93 OAS2 PARP14 PFKP PML PSMB10 PSME1 PSME2 RBCK1 RIGI SOCS1 SOD2 SP110 SPPL2A SSPN ST3GAL5 STAT1 STAT2 TAP1 TAPBP TMT1B TNFAIP3 UBE2L6 USP18 VAMP5 VCAM1 WARS1
Column: DataSheet_1.xlsx-Table_S10-Unnamed_50

Genes (36): APOL6 CASP1 CASP4 CCL2 CD40 DDX60 DHX58 EPSTI1 FAS HELZ2 HERC6 HIF1A HLA-G IFI27 IFI30 IFI44 IFIT1 IFIT2 IRF1 IRF7 IRF9 ISG15 ISG20 LCP2 MX1 NAMPT OASL PELI1 PLSCR1 SECTM1 SOCS1 TRAFD1 TRIM26 TXNIP UPP1 ZNFX1
Column: DataSheet_1.xlsx-Table_S10-Unnamed_51

Genes (12): CCL2 DDX60 DHX58 EPSTI1 HLA-G IFI27 IFIT2 IRF1 ISG15 ISG20 MX1 SOCS1
Column: DataSheet_1.xlsx-Table_S10-Unnamed_52

Genes (40): ACTA2 BGN BMP1 CALD1 CALU CCN1 COL6A2 COLGALT1 CTHRC1 FBLN5 FERMT2 FSTL1 GLIPR1 GPX7 IL6 LGALS1 LUM MATN2 MXRA5 MYL9 MYLK NNMT P3H1 PCOLCE PLAUR PLOD1 PLOD3 PPIB SDC1 SERPINH1 SFRP1 TAGLN TGFBI TGM2 THY1 TNC TNFAIP3 TPM1 TPM2 WNT5A
Column: DataSheet_1.xlsx-Table_S12-Unnamed_1

Genes (8): CD44 CDH11 FBLN1 IGFBP3 ITGA5 ITGB1 LOX PDGFRB
Column: DataSheet_1.xlsx-Table_S12-Unnamed_2

Genes (40): ANPEP CAP2 CCN2 CDH6 COL12A1 COL16A1 COL1A1 COL1A2 COL3A1 COL4A1 COL4A2 COL5A1 COL5A2 COL6A3 COL7A1 DCN ECM1 ENO2 FAP FBN2 FSTL3 HTRA1 ITGAV ITGB5 LOXL1 NID2 NTM PFN2 PLOD2 PMP22 QSOX1 SERPINE1 SGCB SGCD SPOCK1 TFPI2 THBS1 TIMP1 VCAN VEGFC
Column: DataSheet_1.xlsx-Table_S12-Unnamed_3

Genes (45): ANGPTL4 ANXA1 BMP2 CD82 CEBPA CFTR CLDN1 CSF2 CTNNBIP1 DAB2 DAPK1 DKK1 DNMT3B EED EGLN3 EPAS1 EPHB2 ESR2 ESRP1 FAS FLNA FOXA2 FOXC1 GJB2 GSN HIC1 HIF1A HOXB13 IL17A IRF8 KLK6 NDRG1 NDRG2 PRKAA1 PROX1 RASAL2 S100A2 SCRIB SOCS3 SOD2 TIPE2 TP53BP2 TWIST2 VSNL1 ZYX
Column: DataSheet_1.xlsx-Table_S12-Unnamed_4

Genes (44): ACTN4 ALDH1A1 ALK AURKA BIRC5 BMP7 CAMK1D CD24 CRYAB CTSZ CXCR4 EGFR EML4 EPCAM ETS1 FOSL1 FOXQ1 GATA6 GMNN GOLPH3 KIT KLF8 LCN2 MACC1 MET MITF MYCN MYD88 PIM2 PLAC8 PRKCA PTP4A3 RAC1 ROS1 S100A4 S100A8 SNAI1 SRC TLE1 TXN WNT1 WWTR1 YBX1 YWHAZ
Column: DataSheet_1.xlsx-Table_S12-Unnamed_5

Genes (140): ABCG2 AFAP1L2 AGTR1 AHR AJAP1 ARHGEF12 ATM AXIN1 AXIN2 BATF2 BBC3 BMP4 BRCA1 BRD7 BRMS1 CCN6 CCNDBP1 CDH13 CDH5 CDKN2A CEACAM1 CLU CREBBP CRIPTO CTNND1 CXCL12 CXCL14 CXCR2 DAB2IP DDR2 DICER1 DKK3 DNMT1 EGR1 EPB41L3 EPHB3 ERF ERRFI1 ESR1 ESRRB FBP1 FBXW7 FHL1 FOXO3 FOXO4 GKN2 GLS2 GPC3 GSK3B H2AX HDAC3 HIPK2 HNF4A HPGD HRG IFT88 IGF1 IGFBP7 IL17RD ING4 INPP4B ISG15 ITGB3 KDM3A KDM5A KDM6A KL KRT19 LATS1 LEFTY1 LIMA1 LRIG1 MAP3K4 MARVELD1 MTUS1 NEDD4L NF1 NFKB1 NHERF1 NOTCH2 NOTCH3 NR1I2 NR2C2 NR4A1 NUAK1 NUMB PARP1 PAWR PCDH9 PCGF2 PDCD4 PEBP1 PHLDA2 PIN1 PKD1 PRKAA2 PTEN PTPA PTPN6 RACK1 RB1 RHOB RNF111 RNF8 RNH1 ROR2 RUNX2 SCUBE2 SFRP2 SIAH1 SIRT3 SMAD2 SMAD4 SPOP STAT1 STAT5A STK11 SUFU TCF4 TGFBR2 TGFBR3 THBD TIMP3 TNFSF12 TP53 TP53BP1 TP53INP1 TRIM62 TSC1 TSC2 TXNIP UHRF2 UIMC1 VDR VEGFA VHL WNT11 WWOX YPEL3 ZFP36
Column: DataSheet_1.xlsx-Table_S12-Unnamed_6

Genes (119): AKT1 AKT2 AKTIP AR ARHGEF2 AXL BCL2 BCL2L1 BCL6 BIRC2 BMI1 BRAF BRD4 BRF2 CBLB CCND1 CDK14 CEACAM6 CIP2A CREB1 CRK CRKL CTNNB1 CUL4A EEF1D EIF3I EIF4E EIF5A2 ELAVL1 ELK1 ELK3 EPS8 ERBB2 ERG ETV1 ETV4 FASN FGFR1 FGFR2 FHL2 FOXM1 FRAT1 FZD2 GAB2 GATA1 GLI2 GLO1 GNA13 GSK3A HMGA2 HOXA9 HOXD9 HRAS HSPA4 HSPA5 HSPB1 ID1 ID2 IGF1R IRS2 ITGA3 JAK2 JUN JUNB KDM5B KRAS LEF1 LETMD1 LIN28A MAP3K7 MCL1 MDM2 MDM4 MLLT3 MRTFB MTDH MTOR MUC1 MUC4 MYB MYC NANOG NANOGP8 NCOA3 NOTCH4 PAK1 PAK5 PAX2 PDGFB PIK3CA PIK3R1 PLAGL2 PPM1D PRKCI PTP4A2 RAB22A RAF1 RHOC ROCK1 SATB1 SETDB1 SIX1 SKI SOX2 SOX4 SQSTM1 SREBF1 TBX2 TBX3 TFCP2 TRIM28 TWIST1 TYMS UBE3C UHRF1 USP22 YWHAG YY1 ZNF217
Column: DataSheet_1.xlsx-Table_S12-Unnamed_7

Genes (11): CAP2 CD44 CDH11 ENO2 FBLN1 IGFBP3 ITGA5 ITGB1 LOX PDGFRB SGCB
Column: DataSheet_1.xlsx-Table_S12-Unnamed_9

Genes (77): ACTA2 ANPEP BGN BMP1 CALD1 CALU CCN1 CCN2 CDH6 COL12A1 COL16A1 COL1A1 COL1A2 COL3A1 COL4A1 COL4A2 COL5A1 COL5A2 COL6A2 COL6A3 COL7A1 COLGALT1 CTHRC1 DCN ECM1 FAP FBLN5 FBN2 FERMT2 FSTL1 FSTL3 GLIPR1 GPX7 HTRA1 IL6 ITGAV ITGB5 LGALS1 LOXL1 LUM MATN2 MXRA5 MYL9 MYLK NID2 NNMT NTM P3H1 PCOLCE PFN2 PLAUR PLOD1 PLOD2 PLOD3 PMP22 PPIB QSOX1 SDC1 SERPINE1 SERPINH1 SFRP1 SGCD SPOCK1 TAGLN TFPI2 TGFBI TGM2 THBS1 THY1 TIMP1 TNC TNFAIP3 TPM1 TPM2 VCAN VEGFC WNT5A
Column: DataSheet_1.xlsx-Table_S12-Unnamed_10

Genes (34): ABCG2 AFAP1L2 AGTR1 ARHGEF12 AXIN2 BRCA1 CCNDBP1 CREBBP DICER1 EPB41L3 ESR1 FBP1 GLS2 IFT88 INPP4B LATS1 LRIG1 NEDD4L NF1 NHERF1 NR2C2 PAWR PCGF2 PRKAA2 RHOB RNF111 SCUBE2 SIRT3 SMAD2 SMAD4 SPOP TP53BP1 TP53INP1 TSC1
Column: DataSheet_1.xlsx-Table_S12-Unnamed_11

Genes (151): AHR AJAP1 ANGPTL4 ANXA1 ATM AXIN1 BATF2 BBC3 BMP2 BMP4 BRD7 BRMS1 CCN6 CD82 CDH13 CDH5 CDKN2A CEACAM1 CEBPA CFTR CLDN1 CLU CRIPTO CSF2 CTNNBIP1 CTNND1 CXCL12 CXCL14 CXCR2 DAB2 DAB2IP DAPK1 DDR2 DKK1 DKK3 DNMT1 DNMT3B EED EGLN3 EGR1 EPAS1 EPHB2 EPHB3 ERF ERRFI1 ESR2 ESRP1 ESRRB FAS FBXW7 FHL1 FLNA FOXA2 FOXC1 FOXO3 FOXO4 GJB2 GKN2 GPC3 GSK3B GSN H2AX HDAC3 HIC1 HIF1A HIPK2 HNF4A HOXB13 HPGD HRG IGF1 IGFBP7 IL17A IL17RD ING4 IRF8 ISG15 ITGB3 KDM3A KDM5A KDM6A KL KLK6 KRT19 LEFTY1 LIMA1 MAP3K4 MARVELD1 MTUS1 NDRG1 NDRG2 NFKB1 NOTCH2 NOTCH3 NR1I2 NR4A1 NUAK1 NUMB PARP1 PCDH9 PDCD4 PEBP1 PHLDA2 PIN1 PKD1 PRKAA1 PROX1 PTEN PTPA PTPN6 RACK1 RASAL2 RB1 RNF8 RNH1 ROR2 RUNX2 S100A2 SCRIB SFRP2 SIAH1 SOCS3 SOD2 STAT1 STAT5A STK11 SUFU TCF4 TGFBR2 TGFBR3 THBD TIMP3 TIPE2 TNFSF12 TP53 TP53BP2 TRIM62 TSC2 TWIST2 TXNIP UHRF2 UIMC1 VDR VEGFA VHL VSNL1 WNT11 WWOX YPEL3 ZFP36 ZYX
Column: DataSheet_1.xlsx-Table_S12-Unnamed_12

Genes (21): AR BCL2 BMI1 CCND1 EIF4E FRAT1 GSK3A IGF1R IRS2 ITGA3 LETMD1 MDM2 MDM4 MYB PAK1 PAX2 PPM1D PTP4A2 TBX3 TFCP2 USP22
Column: DataSheet_1.xlsx-Table_S12-Unnamed_13

Genes (142): ACTN4 AKT1 AKT2 AKTIP ALDH1A1 ALK ARHGEF2 AURKA AXL BCL2L1 BCL6 BIRC2 BIRC5 BMP7 BRAF BRD4 BRF2 CAMK1D CBLB CD24 CDK14 CEACAM6 CIP2A CREB1 CRK CRKL CRYAB CTNNB1 CTSZ CUL4A CXCR4 EEF1D EGFR EIF3I EIF5A2 ELAVL1 ELK1 ELK3 EML4 EPCAM EPS8 ERBB2 ERG ETS1 ETV1 ETV4 FASN FGFR1 FGFR2 FHL2 FOSL1 FOXM1 FOXQ1 FZD2 GAB2 GATA1 GATA6 GLI2 GLO1 GMNN GNA13 GOLPH3 HMGA2 HOXA9 HOXD9 HRAS HSPA4 HSPA5 HSPB1 ID1 ID2 JAK2 JUN JUNB KDM5B KIT KLF8 KRAS LCN2 LEF1 LIN28A MACC1 MAP3K7 MCL1 MET MITF MLLT3 MRTFB MTDH MTOR MUC1 MUC4 MYC MYCN MYD88 NANOG NANOGP8 NCOA3 NOTCH4 PAK5 PDGFB PIK3CA PIK3R1 PIM2 PLAC8 PLAGL2 PRKCA PRKCI PTP4A3 RAB22A RAC1 RAF1 RHOC ROCK1 ROS1 S100A4 S100A8 SATB1 SETDB1 SIX1 SKI SNAI1 SOX2 SOX4 SQSTM1 SRC SREBF1 TBX2 TLE1 TRIM28 TWIST1 TXN TYMS UBE3C UHRF1 WNT1 WWTR1 YBX1 YWHAG YWHAZ YY1 ZNF217
Column: DataSheet_1.xlsx-Table_S12-Unnamed_14

Genes (71): ACTA2 ANPEP BGN BMP1 CALD1 CAP2 CD44 CDH11 CDH6 COL12A1 COL16A1 COL3A1 COL5A1 COL6A2 COL6A3 COL7A1 COLGALT1 CTHRC1 DCN ECM1 ENO2 FAP FBN2 FSTL1 FSTL3 GLIPR1 GPX7 HTRA1 IGFBP3 IL6 ITGAV ITGB1 ITGB5 LGALS1 LOX LOXL1 LUM MATN2 MXRA5 MYLK NID2 NNMT NTM P3H1 PCOLCE PDGFRB PFN2 PLAUR PLOD1 PLOD3 PMP22 PPIB QSOX1 SDC1 SERPINH1 SFRP1 SGCB SGCD TAGLN TFPI2 TGFBI TGM2 THBS1 THY1 TIMP1 TNC TNFAIP3 TPM1 TPM2 VCAN VEGFC
Column: DataSheet_1.xlsx-Table_S14-Table_S14_Comparision_of_134_genes_of_BrCa_cell_lines_after_EMT_process_vs_88_Fibroblasts_EMT_Type_II_signature_BrCa_Lines_EMT_Knutsen_et_al_2023

Genes (17): CALU CCN1 CCN2 COL1A1 COL1A2 COL4A1 COL4A2 COL5A2 FBLN1 FBLN5 FERMT2 ITGA5 MYL9 PLOD2 SERPINE1 SPOCK1 WNT5A
Column: DataSheet_1.xlsx-Table_S14-Unnamed_1

Genes (243): ABCA12 ABHD17C ABLIM1 ADAM19 ADAMTS6 ADAMTS7 ADAP1 ADGRF1 ADIRF ALCAM AMIGO2 ANGPT1 ANGPTL4 ANKRD28 ANXA3 ANXA6 AP1M2 AP1S3 ARAP2 ARHGAP8 AVPI1 AZIN2 B3GNT3 C1orf116 C6orf132 CADM3 CAPN5 CASZ1 CAVIN2 CBLC CCNA1 CCPG1 CD9 CDC42BPG CDC50B CDH1 CDH2 CELSR2 CGN CKMT1A CLDN1 CLDN4 CNTNAP1 COL8A1 CPM CRACDL CREB3L2 CRYBG2 CSF1 CTSV CXCL16 DAB2 DGKI DLC1 DLK2 DOCK10 DSC2 DUSP1 ELK3 EML1 EPCAM EPGN EPHA1 EPHB2 EPN3 EPPK1 EPS8L1 ERBB3 ERMP1 ERVMER34-1 ESRP1 ESRP2 EVA1C EVPL FBN1 FGF2 FGFBP1 FJX1 FOXC2 FRAS1 FXYD3 GALNT18 GDF11 GFOD1 GFPT2 GLIPR2 GLIS3 GLRX GPRC5A GRAMD2A GRB10 GRHL2 GYPC HMOX1 HR IFI30 IGFBP4 IGFBP7 IKBIP IL17RE IMPA2 INSYN2B ITGB3 JAG2 KCNMA1 KDELR3 KDF1 KLK5 KRABD2 KRT15 KRT16 KRT6B LAD1 LBH LIFR LLGL2 LMCD1 LPIN2 LRATD2 MAL2 MAP1B MAP7 MAPK13 MARCKSL1 MARVELD2 MARVELD3 MBOAT1 MBP METRNL MIOS MMP19 MREG MROH6 MST1R MT1E MTARC1 MYO18A MYO5B NAV1 NBEAL2 NBL1 NECTIN3 NEDD4L NPDC1 NREP NRP1 NRP2 NXPE3 OAS3 OCLN ORAI2 OVOL2 P4HA3 PCDH9 PDGFC PGM2L1 PGM3 PHTF1 PID1 PKP3 PLEKHH1 PLPP3 POPDC1 PPP1R3C PRAG1 PRKCA PROM2 PRRG4 PTAFR PTGFR RAB25 RABGGTA RAPGEF5 RAPGEFL1 RASSF8 RDH13 RECK RGL1 RPS6KA1 RPS6KA2 RTKN RUNX2 S100A14 S100A2 SAA1 SACK1B SDR42E1 SEPTIN6 SFN SH2D3A SHISA9 SHISAL1 SIK1 SKIL SKP2 SLC1A4 SLC26A2 SLC27A3 SLC6A11 SNAI1 SNED1 SORL1 SOX15 SPOCD1 SPTBN2 SQOR SRGAP3 SRGN SRPX ST14 ST3GAL2 STK38L STOM STX2 SYDE1 SYNE1 SYNGR2 TACSTD2 TBX18 TBX3 TFPI TGM1 TMC4 TMEM238 TMEM263 TMEM45A TMEM79 TRAM2 TRIM29 TSPAN1 TWIST1 UGDH UNC13D VASN VIM VSIR WIPF1 WNT5B ZCCHC2 ZCCHC24 ZEB1 ZEB2 ZNF469
Column: DataSheet_1.xlsx-Table_S14-Unnamed_2

Genes (130): ADAM19 ADAMTS6 ADAMTS7 ALCAM AMIGO2 ANGPT1 ANGPTL4 ANKRD28 ANXA6 AZIN2 CADM3 CALU CAPN5 CCN1 CCN2 CCPG1 CDH2 CNTNAP1 COL1A1 COL1A2 COL4A1 COL4A2 COL5A2 COL8A1 CPM CRACDL CREB3L2 CSF1 DAB2 DGKI DLC1 DOCK10 DUSP1 ELK3 EML1 EPHB2 FBLN1 FBLN5 FBN1 FERMT2 FGF2 FOXC2 GDF11 GFPT2 GLIPR2 GLIS3 GLRX GRB10 GYPC HMOX1 IGFBP4 IGFBP7 IKBIP INSYN2B ITGA5 ITGB3 KCNMA1 KDELR3 KRABD2 LBH LIFR LMCD1 LPIN2 MAP1B MARCKSL1 METRNL MIOS MMP19 MT1E MYL9 NAV1 NECTIN3 NREP NRP1 NXPE3 ORAI2 P4HA3 PCDH9 PDGFC PGM2L1 PGM3 PHTF1 PID1 PLOD2 PLPP3 POPDC1 PPP1R3C PRKCA PTGFR RASSF8 RECK RGL1 RPS6KA2 RUNX2 SEPTIN6 SERPINE1 SHISA9 SHISAL1 SIK1 SKIL SLC1A4 SLC26A2 SNAI1 SNED1 SPOCD1 SPOCK1 SRGN SRPX ST3GAL2 STK38L STX2 SYDE1 SYNE1 TBX18 TBX3 TFPI TMEM263 TMEM45A TRAM2 TWIST1 UGDH VASN VIM WIPF1 WNT5A WNT5B ZCCHC24 ZEB1 ZEB2 ZNF469
Column: DataSheet_1.xlsx-Table_S14-Unnamed_6

Genes (131): ADAM19 ADAMTS6 ADAMTS7 ALCAM AMIGO2 ANGPT1 ANGPTL4 ANKRD28 ANXA6 AZIN2 CADM3 CALU CAPN5 CCN1 CCN2 CCPG1 CDH2 CNTNAP1 COL1A1 COL1A2 COL4A1 COL4A2 COL5A2 COL8A1 CPM CRACDL CREB3L2 CSF1 DAB2 DGKI DLC1 DOCK10 DUSP1 ELK3 EML1 EPHB2 FBLN1 FBLN5 FBN1 FERMT2 FGF2 FOXC2 GDF11 GFPT2 GLIPR2 GLIS3 GLRX GRB10 GYPC HMOX1 IGFBP4 IGFBP7 IKBIP INSYN2B ITGA5 ITGB3 KCNMA1 KDELR3 KRABD2 LBH LIFR LMCD1 LOC102724428 LPIN2 MAP1B MARCKSL1 METRNL MIOS MMP19 MT1E MYL9 NAV1 NECTIN3 NREP NRP1 NXPE3 ORAI2 P4HA3 PCDH9 PDGFC PGM2L1 PGM3 PHTF1 PID1 PLOD2 PLPP3 POPDC1 PPP1R3C PRKCA PTGFR RASSF8 RECK RGL1 RPS6KA2 RUNX2 SEPTIN6 SERPINE1 SHISA9 SHISAL1 SIK1 SKIL SLC1A4 SLC26A2 SNAI1 SNED1 SPOCD1 SPOCK1 SRGN SRPX ST3GAL2 STK38L STX2 SYDE1 SYNE1 TBX18 TBX3 TFPI TMEM263 TMEM45A TRAM2 TWIST1 UGDH VASN VIM WIPF1 WNT5A WNT5B ZCCHC24 ZEB1 ZEB2 ZNF469
Column: DataSheet_1.xlsx-Table_S14-Unnamed_7

Paper: PMC11097164 (part 2 of 2)
